Paper: PMC10942516
Gene lists read by software from the paper's tables and supplementary files (Rummagene). Names were converted to human gene symbols, whatever the organism studied; row order is not kept.

Column: nihpp-2024.03.04.24303657v1.nxml-Table_1-Genes
Genes (20): APOC3, ENPP3, HERPUD1, GATA2, AKAP12, HRH4, NTRK1, TOMM40, CA8, MS4A3, SLC45A3, CETP, MS4A2, ATG2A, LPL, GCSAML, FCER1A, APOA5, HDC, CPA3

Column: media-3.xlsx-in-Genes
Genes (19): TOMM40, BUD13, LPL, NECTIN2, HERPUD1, APOA1, NLRC5, SLC12A3, APOA5, APOE, APOC4, APOC2, APOA4, OR14A16, ZPR1, APOC1, CETP, APOC3, CLPTM1

Column: media-5.xlsx-in-Genes
Genes (44): USP49, LRRN3, CPA3, AKAP12, ENPP3, SLC45A3, TCN1, TUBA1A, SCCPDH, DPYSL2, ABCA1, ITGB8, BTG1, NEFL, OR2I1, KLHDC7A, GCSAML, COL9A2, MYLIP, DUSP2, BIRC3, CX3CR1, NTRK1, OSBPL1A, HDC, GATA2, CA8, MBNL3, HRH4, ABCG1, HCAR3, IL3RA, SCUBE1, KLF4, HCK, MS4A3, FCER1A, PTGER2, NIBAN1, ATG2A, MS4A2, CACNG8, SREBF2, DAAM2

Column: media-6.xlsx-in-Genes
Genes (167): CARM1, RAB3B, TOM1L2, SUSD1, UFD1, TRAPPC6B, APOBEC2, PRG4, ARG1, WDR81, PRPF3, ZBTB9, MYMX, IQCB1, KIFC3, WDR55, MOG, CYP1A2, OR10R2, ZNF57, ARFIP2, PCCA, RLIG1, SCP2, SP9, C2orf80, MYBPC3, LSM8, SLC4A8, GP9, CCNB1IP1, ELK4, VPS11, PPAN, TRIM49D1, DHRS7B, COL28A1, IFNA4, BOD1L1, ANGPTL4, ACSF2, AURKC, CA12, OR6X1, ZFR, PROC, FGF19, POM121L12, MPZ, C1orf94, HNRNPAB, CYP2W1, IQCC, SKIL, WDR43, GSTA5, CCDC12, LRRC37B, ODAD4, ATXN10, IFT20, SPTBN1, CNOT2, RAB36, C1orf56, RBBP5, NRBP2, SLURP1, DEFB136, PRKAB1, GLT6D1, APOA4, SLC48A1, BAG5, ARIH1, USP22, FAM117B, ZNF84, PRPS1L1, ABCB8, SFTPA2, GALK1, ALDH1L1, SOX8, OR10H5, TFAP4, KRTAP4-9, ZNF233, TMEM40, CCDC144A, OR52A1, GFOD2, ZNF324, CHCHD7, BCAM, CCDC116, NSMAF, LSAMP, ATF1, NRBF2, METTL21A, AURKAIP1, CETP, SLC22A1, BAX, VGF, UBXN2B, LGMN, GIPC3, GRTP1, SERTAD1, LGALS2, CRKL, GLI1, PCDHB2, COA8, RBPMS, TRPV5, NABP1, CLPTM1, CNTNAP5, PTGIR, PCSK1, JAKMIP2, NRXN1, CSTF2T, SLC27A2, B4GALT3, CADM2, COX6A1, IRF6, CACNG6, SHLD2, ASAH2B, INAVA, KRT13, C9orf85, SHC4, AKR1C4, TERF2IP, NPR2, ENDOG, CTLA4, POLR1B, SPATA21, VPS41, ARL13B, ZCCHC10, BTAF1, SRSF7, TOMM40, SYNPR, UQCC4, GLIPR2, TMPRSS11B, SLC67A2, CNTNAP2, NDUFB6, CTSG, RNF5, PMVK, SLIT2, EMC6, DPF1, MKRN2OS, CD300E, DRC3

Column: media-7.xlsx-in-Genes
Genes (46): MS4A2, CETP, CA8, ATG2A, USP46, CCDC116, GCSAML, KLHDC7A, CPA3, IRS2, APOC1, AKAP12, SLC13A2, OR2I1, TMPRSS11B, NLRC5, ZIC2, APOA4, OR6X1, OLFML3, HERPUD1, APOE, APOC2, ENPP3, FCER1A, ZCCHC10, GATA2, GLT6D1, TRIM49D1, SLC45A3, LPL, APOA5, SLC27A2, ITGB8, APOC3, SLC12A3, TOMM40, HRH4, APOC4, HDC, SOX8, NTRK1, PCSK1, IRF6, MS4A3, TRAPPC6B
